Paper: PMC12206799
Source: Rummagene, which extracts columns of genes from supplementary tables. Genes are given as human symbols even where the study used another organism, and not in the table's order.

Column: fimmu-16-1583421.nxml-Table_1-Cytokine_Chemokine; fimmu-16-1583421.nxml-Table_2-Cytokine_Chemokine; fimmu-16-1583421.nxml-Table_3-Cytokine_Chemokine
Genes (13): CCL4, CD274, CXCL5, CXCL12, CCL20, CCL2, IL6, CXCL10, CD40LG, CCL5, VEGFA, CXCL2, CCL22
